Source: Rummagene, which extracts columns of genes from supplementary tables. Genes are given as human symbols even where the study used another organism, and not in the table's order.

Genes (7): GAPDH, CST3, AMY1A, LCN1, S100A9, S100A7, ENO1
Column: ar3523.pdf-12-Gene

Genes (11): GAPDH, CST1, FABP5, PIP, BPIFA2, S100A7, S100A9, CA6, ENO1, B2M, AMY1A
Column: ar3523.pdf-13-Gene

Genes (5): LCN1, B2M, CST3, ENO1, S100A9
Column: ar3523.nxml--Gene_name
Caption: SSc-sSS subjects with respect to pSS, and the relative P-values, are shown in Table **4**  Differential protein spots in pSS, RA-sSS and SSc-sSS (P <0S100A9ENO1IGKCV<KAPPA>3LCN1B2MG3PDHCST3

Paper: PMC3334644
